Gene lists read by software from the paper's tables and supplementary files (Rummagene). Names were converted to human gene symbols, whatever the organism studied; row order is not kept.

Genes (14): APC, ATM, CSF1R, EGFR, ERBB4, HNF1A, KDR, MET, NOTCH1, RET, SMARCB1, STK11, TP53, VHL
Column: oncotarget-09-30499.nxml--Unnamed_0
Caption: Mutations frequencies are presented in Table **2**  Association between genomic alterations and patients with WSEEGFREGFR Exon 7EGFR by exonTP53SMARCB1ATMFGFRHNF1ARETKDRVHLERBB4METSTK11CTTNB1APCNOTCH1CSF1R

Paper: PMC6078143
